Paper: PMC12667525
Gene lists read by software from the paper's tables and supplementary files (Rummagene). Names were converted to human gene symbols, whatever the organism studied; row order is not kept.

Column: ADVS-12-e08751-s003.xlsx-Table_S3_primary_abs-target
Genes (11): CDH1, HNF4A, TJP1, SERPINA1, AFP, SOX9, KRT8, ALB, TIMP1, CDH11, DPP4
